Gene lists read by software from the paper's tables and supplementary files (Rummagene). Names were converted to human gene symbols, whatever the organism studied; row order is not kept.

Genes (26): PDIA3 DNASE1 DAP3 ERP29 TLR2 STK4 TNFRSF21 CD24 ATAD5 SEMA6A NDRG1 BNIP3L PERP MAEL DUSP6 BID JAK1 HELLS DDX3X BLCAP GLUL TNFSF10 PF4 FAM162A ATF3 G0S2
Column: 13148_2023_1500_MOESM4_ESM.xlsx-apoptosis_genes-Unnamed_2
Caption: In Additional file **4**  Additional file 4. Table S3. Induced expression of apoptosis-related genes

Genes (512): NOX1 AMN TIMP2 TFDP1 WWC3 GPCPD1 LSM11 BMAL2 CHEK1 GRAMD2B RBPMS2 ZNF518A FUS PACC1 AGXT2 CMBL SLC1A3 MAP4K4 SLC25A1 SERPINF2 TOB2 ICMT MRPS6 SLC5A3 PALM2AKAP2 ARPC5L MGAT4B PALLD ANKRD36 MTRES1 MSMO1 TNFAIP1 CPTP GPR161 ERG28 RHEB ADSS2 ACAT2 TMPRSS2 SPIRE2 CLCN4 NOLC1 AHSG CHD9 DENND1A POLR1D UFL1 SOCS2 CD47 GABRA4 RSPRY1 CYB5B CYP51A1 STX2 CREB3L1 HEMK1 LSM14B PLK2 PITPNM1 SLC15A2 MAP6 CTPS1 CSRP1 KTI12 EBP DOK4 ADGRL1 UGGT2 TMEM116 STC1 RASA4 TBC1D22A ERI1 FNDC3B CCDC86 GXYLT2 SLC39A5 BID ACACB LTBP1 TACC1 PDZRN3 POF1B MMAB MAP3K7CL MICALL1 PICALM SRSF11 MDP1 CCDC144A SLC3A2 SLC1A1 HMGCS1 UPB1 TRIM24 CLSTN2 SOCS4 EDNRB PKP4 ADORA2B TRIM66 LAMC1 NCLN LBH ZNF493 SF3B1 TRAPPC6A UCHL1 LSS RAB6B SPEF2 TCOF1 BYSL USP51 SLC7A6 PLA2G12B RAB11FIP4 PLPP2 SQLE BCL2L2-PABPN1 SIRAL1 ZNF33A IDI1 RRP36 SVIP ERGIC2 STIP1 FXYD5 SH3KBP1 KTN1 PTGR3 SLC37A1 MUC13 PLAU TTLL12 SMAP1 PHF3 SEL1L SMARCD2 GLUL IGFBP7 FKBP4 ZNF207 PAH ACOT1 HSPA2 LRRFIP1 SPAG1 IFT74 FDPS DHCR7 FDXR PLP2 MLLT11 RHPN2 SCD GUCY2D HBEGF EFCAB11 PIN4 GLG1 ZNF182 TUBB6 ZFYVE16 ACAD11 B3GNT2 GSTA4 RHOD DPH3 OGA RNF157 LAMP3 KIF3C SUN1 ACTR1A CCNE2 CYRIB TTC3 SLC46A1 GATAD2A AGFG2 UAP1 MIS18BP1 DEGS1 ARHGDIB GLA TBC1D1 PRC1 CES1 CBLB CD99L2 S100A6 PSAPL1 ZNF114 UBE2L6 SMIM13 RBM39 TMEM109 VSIR ELL2 PPP1R9A EMP3 SOS1 SGO2 RMDN1 COL4A1 POLR3K MCAM UBE2M LIPC TMT1A NPHP3 ADAM9 NT5DC1 ANXA1 SPRTN PAQR6 TAF9B RBKS OLR1 RAB31 PGF ERCC5 ACP6 IFNGR1 STARD4 PAK6 GPX2 B3GLCT ISYNA1 TNFRSF21 JAK1 LZTFL1 NUCKS1 GCNT3 NXPE3 PERP DOCK1 ZC2HC1A NIPAL1 DIO1 LAMA3 NKX3-1 PNPLA3 RAN TGOLN2 CHAC2 RITA1 PEA15 CYP26B1 PCSK9 SLC7A8 SPTBN2 SUSD2 POLI MMP24 CD9 RGCC NLRP11 ATP11A SLC35G1 TM9SF3 NGLY1 SLC44A5 REV3L SWT1 PUS10 UEVLD RAF1 NPPB MGLL KRABD5 SMIM19 HOXB6 CYSTM1 ASPH HSPB8 ARHGAP23 APOC1 CELSR1 SPG7 VDR CPNE3 ALDH6A1 YWHAH LPCAT3 ASPNAT SLCO4A1 BBIP1 GSTZ1 COL12A1 INSIG1 FAM50A PDCD4 NFIC DZIP3 FADS1 CDR2L TPM1 FOXA1 KIZ C1orf53 SHROOM3 RFC3 PLAA CLIC4 GPALPP1 TRANK1 TMEM141 GNB5 CTSS GLUD1 SEPTIN9 RHOQ AMACR MATN2 ARHGEF10 GART MTUS1 CHUK GCAT MFSD6 SPTLC3 DAW1 TTN TDRKH ADH6 TNIK SP3 CCDC34 ABCB1 NUDT5 PHLDA2 EPHA2 TRIM35 ZCCHC7 DHRS4 FDFT1 TM4SF4 SCRN2 FNBP1 CXCL16 EIF5A2 PF4 SLC19A3 DAB2 FHL2 JAG1 TIGAR OSTM1 PCYOX1L UQCR11 DBNDD2 POLR1A GPRC5A PWP2 SEL1L3 SDHC SESN3 AKR1C1 LLPH RUBCN DDX52 ICAM1 AIG1 NECTIN2 GCNT1 QTRT1 NSDHL PDXK CCDC6 KRT18 STKLD1 SLC35D1 TEF BTG3 SULT1C2 FAM89A LMO7 LAMA1 TTC8 MITF ZKSCAN1 BIRC3 SCML1 NPC1L1 FUT4 HMGCR IER3 RFTN1 THG1L COL27A1 SLC19A1 SLC1A4 SAMHD1 COCH CDRT4 BRAF CEMIP2 ATXN1 TNKS2 ZNF608 CRIM1 XPOT TUSC2 HNRNPA1 CDK19 FBXO16 PLXND1 WWC1 SNRPN TUBB2A HSD17B7 PFKFB2 ATF3 RPS21 PRODH TM4SF20 GRK3 TMSB4X MICAL2 CAMSAP2 CPA2 CSNK1E CEBPD SETDB2 ARHGAP26 ATG10 EDEM2 CHST3 RAB15 SHB CD276 LRRN4 RETREG1 DNAJA1 STC2 TXNRD1 HEG1 ATP6V1E1 ACSS2 DHRS11 G3BP1 MEGF6 CRY1 EPHX2 EHD4 KRT15 ZNF280D ST3GAL1 CD44 IFRD1 SERPINA10 MAVS CD24 TCAIM KIRREL1 CDC6 CETN2 ATRN MAP7D1 NFKBIA CARS1 PUSL1 GSPT1 G0S2 PNPO RASL12 ANGPT1 TDRD3 NR3C1 SETD7 FLVCR1 HLA-DPA1 TBC1D19 RFX7 CEP57 CEP83 SLC7A1 CXCL1 TAGLN TMEM138 HDGFL3 PCSK6 ZNF827 DDOST RAB3B KDM7A ZNF451 TMEM256 ODC1 WDR77 KLHL18 PPP4R3B PAPLN CDC42EP3 PTPN3 S100P PRRG4 L1CAM UPRT ST6GALNAC3 SNCAIP IFRD2 TCF19 RBP7 ERRFI1 CEACAM1 HCN3 CCS NOP2 CCL2
Column: 13148_2023_1500_MOESM3_ESM.xlsx-decitabine_DEGs-Supplementary_table_2_2_Decitabine_DEGs
Caption: Based on FDR-adjusted p-values and a threshold of FC > 1.5, we identified 5**3**  Additional file 3. Table S2. Differentially expressed genes and miRNAs following drug treatment

Genes (219): NDRG3 SLC6A8 SLC26A6 F5 BST2 FKBP10 FAM162A SPOP OAZ2 BLCAP SORCS2 MOB3A BNIP3 PDIA3 FLVCR2 FXYD3 SLC2A1 PFKFB4 TMEM92 HNRNPR ASPM WNT11 UBE2Q1 HNRNPUL2 AKT2 ARHGAP18 SZRD1 TNFSF10 ARHGAP28 HPN DPP4 CPQ SDC2 TLCD3A COTL1 PGK1 CENPV BAX GK ATP8B2 PAG1 NCR3LG1 MRPS26 CKB DUSP6 SLC25A10 HK2 MAN1A1 STMN3 LGALS14 NCOA3 PAM TMC4 TCF4 PODXL PDAP1 HSPBP1 SLC11A2 PFKP TEAD4 CLRN3 SLC26A3 DDX6 TMEM37 THBS1 MALL HEPH G6PD CDK6 AGT ZNF428 APOA4 DDX42 RPS6 WAC MRPS16 DDX17 TNS1 PPP1R2 COMT UPK1A ANXA4 DBN1 HMGA1 KNL1 PBX2 ZNF57 DDX23 GPI TNFSF4 RTN4 KDM3A SH3RF2 GPR157 ANKRD37 GSN NFE2L1 ESYT2 CHD8 EMP2 LIPA PLOD2 ARL4C ATF6B LGI4 NFAT5 PLAC8 MTPAP HNF4A HELLS MTA2 SLC15A1 FRMD4A LPGAT1 PELI1 LAMP1 DAP3 STK4 PPP3R1 DDX3X ANXA8 DNASE1 GABRA2 SORL1 RETREG3 AVPI1 MEP1A CAB39L NDRG1 MYDGF P4HA1 FBXO16 ZNF395 METRN ULBP2 PSME4 AQP10 MR1 RRBP1 PDK1 SLC25A37 MRPL38 SMIM24 LGALS3 MTTP ARHGDIA CTSZ RANGAP1 FANCI SLC36A1 KLHL8 ENO2 PRKD3 ZG16 LOC102724250 ID2 APOC3 F2RL1 IL6R PDE10A HSP90AA1 P4HA2 SEPTIN9 GOLT1A AQP3 AKAP7 SLC2A5 POFUT4 SEMA6A CD55 SPAG4 ATP13A3 PLEKHA2 HMGCS2 NELFB PCSK6 DQX1 LTBR ERP29 QSER1 ARL17A DEPDC7 SULT1C2 LAPTM5 PTPRF CACNA1G SP1 SLC51A PCP4L1 HSD17B2 HAVCR1 FAM13A PSMD3 TLR2 LOX RARS2 RAPH1 AP1S3 GOLGA8A ARLN XPNPEP1 EMP1 STK38 BPNT2 ARPC1B ALDH18A1 PEG10 PGBD5 PDE7A NR5A2 PGM1 PNISR GLRX PHLDB2 PCK1 TDP2 FKBP2 CRKL BNIP3L
Column: 13148_2023_1500_MOESM3_ESM.xlsx-PBA_DEGs-Supplementary_table_2_4_PBA_DEGs
Caption: Based on FDR-adjusted p-values and a threshold of FC > 1.5, we identified 5**3**  Additional file 3. Table S2. Differentially expressed genes and miRNAs following drug treatment

Genes (217): SH3RF2 TNFSF10 DDX11 OAZ2 TDRD12 SLC51A APOA4 SYCP3 ZNF428 CSRP2 ARHGAP28 STK38 BAX PDIA3 QSER1 GLRX SLC2A5 HK2 ANPEP LGALS3 BAG6 CAPN3 H2AC8 N4BP2L2 RCC1 SLC15A1 RRBP1 PTPN11 ANXA4 DCAF4L1 NDRG3 PLAC8 MTPAP RETREG3 YLPM1 COMT CLRN3 RCAN1 PRKACA TRIM59 SPOP PFKP PAGE1 MALL SLC11A2 H2AC18 SNTB2 GPI PLOD2 TBC1D16 CPQ ANKRD37 CCAR1 AKAP7 GNRH2 FASTK SLC2A1 G3BP1 DDAH2 ZG16 RAPH1 DDX6 AQP3 P4HA1 H2BC9 ARL4C PAG1 TNFSF4 ALDH18A1 IAH1 ANKRD13D HAVCR1 HNRNPR MAEL F2RL1 BNIP3 COPS6 ARPC1B NDRG1 MRPS16 HSDL2 PDS5B TDP2 HLA-B SLC10A1 SPAG4 PELI1 STK4 SCN4B SDC2 NEK6 ZFAND6 TDRD9 ERP29 SORL1 BNIP3L PAGE4 SLC44A4 FLVCR2 FKBP2 GCNA GAGE1 TNNC1 FABP5 GSN PFKFB4 PCP4L1 SEPTIN9 HNF4A CYP27A1 DNASE1 TEAD4 TLR2 ATAD5 DUSP6 LOC102724250 GABRA2 ENO2 CST4 PIPOX MYDGF TPM2 RTN4 LGALS14 PDK1 HPCAL1 SLC26A6 PBX2 TF HEPH SLC6A8 PTPRF TRIM66 PRKD3 ANXA8 GAGE12D ZMYND8 MLLT10 KRT20 CT45A1 JADE2 PLEKHA2 ABHD6 APOC2 ART3 HELLS LOX MPRIP H2BC5 KLHL8 PPP1R2 ULBP2 LGI4 FAM13A HPN EMP1 KNL1 ARL17A RARS2 DAP3 SPATA13 DDX17 DPP4 LRRC37A2 DDC H2BC21 SLC36A1 APOC3 GAGE12F BLCAP IL6R TROAP NELFB H2BC12L METRN DDX23 VEGFA TKTL1 TMEM37 TNS1 SLC25A37 KDM3A GOSR2 SMIM24 ID2 COL21A1 MR1 SLC26A3 XPNPEP1 GATM AOX1 ASPM MAPRE2 AGT LEAP2 BST2 IDI1 KIF23 ARLN MRPS26 GLCE H4C8 USP32 FXYD3 HNRNPUL2 LAPTM5 TRIM6 HSPA13 H1-2 RANGAP1 STMN3 FKBP10 GJC1 RPS6 SPARC SEMA6A VAMP3
Column: 13148_2023_1500_MOESM3_ESM.xlsx-combined_decitabine_PBA_DEGs-Supplementary_table_2_6_Decitabine_PBA_DEGs
Caption: Based on FDR-adjusted p-values and a threshold of FC > 1.5, we identified 5**3**  Additional file 3. Table S2. Differentially expressed genes and miRNAs following drug treatment

Genes (21): ABHD6 LPCAT3 ADORA2B ERI1 FADS1 ZG16 RASA4 PKP4 CTPS1 OGA ANKRD13D CACNA1G ARL17A ANKRD36 HMGCS2 ZNF33A BST2 FBXO16 F2RL1 NOX1 LRRC37A2
Column: 13148_2023_1500_MOESM9_ESM.docx-0-Gene
Caption: the prognostic values of drug-responsive genes for 270 patients (Fig. 6 and Additional file **9**)  Additional file 9. Table S6. Kaplan-Meier survival estimates of epi-drug responsive genes in colon cancer patients

Genes (136): CYP26B1 VDR KIF3C SVIP TAGLN DAW1 PFKFB2 PLPP2 LPCAT3 KTI12 S100A6 LAMC1 B3GNT2 BTG3 NLRP11 BMAL2 CTSS SLC1A4 GART TXNRD1 XPOT TIGAR MEGF6 MAP6 RAN EMP3 PF4 NCLN FUT4 SLC37A1 IGFBP7 MLLT11 SPRTN CARS1 RHOD PEA15 BIRC3 UEVLD RHPN2 PDXK PRRG4 NPPB TGOLN2 TM4SF20 CHAC2 CLIC4 MCAM CD9 PSAPL1 LBH RITA1 UQCR11 CD44 CDC42EP3 MAP7D1 FKBP4 OLR1 EPHA2 WDR77 STX2 CCDC86 CEACAM1 NIPAL1 LAMA3 MICAL2 TBC1D1 SIRAL1 GPRC5A PACC1 CTPS1 ZNF114 CRY1 RHOQ ICAM1 CSRP1 KRT18 ATF3 FXYD5 FHL2 SEL1L3 PITPNM1 LTBP1 DEGS1 FAM89A MFSD6 NFIC ADGRL1 CPTP SLC3A2 ASPNAT LRRFIP1 ARHGDIB SPTBN2 CXCL1 GPR161 POLR1A TMEM138 PKP4 SHROOM3 GATAD2A RAB3B PTGR3 UCHL1 ERGIC2 ICMT SETD7 LLPH MRPS6 TMPRSS2 KIRREL1 UBE2M RBP7 SOCS2 SLC19A3 ST6GALNAC3 TUBB6 TMEM109 SLC19A1 NOP2 STIP1 PWP2 UBE2L6 HSPB8 ERRFI1 TTN ISYNA1 PALLD NECTIN2 SLC5A3 S100P RAB31 CRIM1 PHLDA2 CAMSAP2 PUSL1 CREB3L1
Column: 13148_2023_1500_MOESM7_ESM.xlsx-decitabine-Supplementary_table_5_1_CpG_islands_information_of_decitabine_treatment_induced_DEGs_promoter_region_and_their_regulation
Caption: the relationship between the number of CpG islands and gene expression changes. Additional file **7**  Additional file 7. Table S5.1. CpG islands information in promoters of decitabine responsive genes. Table S5.2. CpG islands information in promoters of decitabine and PBA responsive genes

Genes (10): TKTL1 PAGE4 HEPH GCNA SLC6A8 PAGE1 GAGE12F GAGE12D GAGE1 CT45A1
Column: 13148_2023_1500_MOESM7_ESM.xlsx-combined_decitabine_and_PBA-Supplementary_table_5_2_CpG_islands_information_of_combined_drug_treatment_induced_DEGs_promoter_region_and_their_regulation

Paper: PMC10199547
